Paper: PMC9433848
Gene lists read by software from the paper's tables and supplementary files (Rummagene). Names were converted to human gene symbols, whatever the organism studied; row order is not kept.

Column: deac147_supplementary_table_s2.xlsx-Supplementary_File_2-Gene
Caption: were associated with smoking or maternal smoking in whole blood or fetal cord blood (**Supplementary Table SII**)  Click here for additional data file
Genes (28): ZNF804A, EHD3, WNT2B, CD58, LPAR5, ATF6B, CST9L, TFPI2, CACNA1H, NOX4, RIMS4, NPAS3, TNF, VMP1, MIDEAS, TP73, SLC9A1, CTNNA2, ETV6, COX7C, XXYLT1, KCNQ1, GNG7, CXXC5, OTOP1, AHRR, VAV2, BCL3
